Paper: PMC8495465
Gene lists read by software from the paper's tables and supplementary files (Rummagene). Names were converted to human gene symbols, whatever the organism studied; row order is not kept.

Column: RTH2-5-e12589.nxml--Gene
Caption: FGF4FGF19FGF3MAP2K4CCND1PIK3CATP53CDKN2A
Genes (8): BRAF, FGF23, FGF6, KRAS, MPL, PIK3CA, PTCH1, SMAD4

Column: RTH2-5-e12589.nxml--Somatic_Mutation
Caption: FGF4FGF19FGF3MAP2K4CCND1PIK3CATP53CDKN2A
Genes (8): CCND1, CDKN2A, FGF19, FGF3, FGF4, MAP2K4, PIK3CA, TP53
